Paper: PMC4391141 (part 2 of 3)
Gene lists read by software from the paper's tables and supplementary files (Rummagene). Names were converted to human gene symbols, whatever the organism studied; row order is not kept.

Column: 13567_2015_172_MOESM10_ESM.xls-Additional_file_10-Unnamed_5
Genes (1901): ABCB9, ABCC10, ABCC5, ABCE1, ABHD13, ABHD4, ABI1, ABI3BP, ABRAXAS2, ACAP2, ACBD6, ACOX1, ACSL1, ACSL4, ACTA1, ACTN1, ACTR2, ACVR1B, ACVR1C, ACVR2A, ACVR2B, ADAM10, ADAM11, ADAM19, ADAMTS18, ADAMTS3, ADAMTS5, ADAMTS6, ADAMTS8, ADAMTS9, ADAMTSL3, ADARB1, ADCY1, ADCY3, ADCY9, ADD1, ADGRB3, ADGRL2, ADIPOR2, ADM, ADO, ADRB2, ADRB3, AFF2, AFTPH, AGAP1, AGFG1, AGK, AGO1, AGO3, AGO4, AGPAT4, AHCTF1, AHCYL2, AHNAK, AHR, AKAP13, AKAP6, AKAP7, AKIRIN1, AKT3, ALCAM, AMER1, AMMECR1, AMOT, ANGPTL2, ANK3, ANKFY1, ANKHD1, ANKRD11, ANKRD13B, ANKRD13C, ANKRD40, ANKRD50, ANO1, ANO3, ANO4, ANP32E, ANXA6, AP1AR, AP1G1, AP1S1, APBB3, APC, APLN, APPBP2, ARF4, ARFGAP2, ARFGEF1, ARFGEF2, ARHGAP20, ARHGAP21, ARHGEF12, ARHGEF15, ARHGEF7, ARID1A, ARID1B, ARID2, ARID3B, ARID4B, ARK2C, ARL5A, ARL5B, ARNT, ARNT2, ARPP19, ARRDC3, ARRDC4, ARSJ, ARVCF, ASAP1, ASB7, ASH1L, ASIC1, ASPH, ATG14, ATG5, ATOSA, ATOSB, ATP11A, ATP11C, ATP1B1, ATP2A2, ATP2B1, ATP2B2, ATP5MC1, ATP8B1, ATP8B4, ATRN, ATRX, ATXN1, ATXN2, ATXN3, ATXN7L1, AUTS2, AWAT2, AZIN1, B4GALT1, BACE1, BACH1, BACH2, BAG5, BAHD1, BAIAP2, BAZ2A, BAZ2B, BCL11A, BCL11B, BCL2, BCL2L1, BCL2L11, BCL2L2, BCL9, BCORL1, BDNF, BEGAIN, BEND3, BHLHE22, BHLHE40, BHMT, BICD2, BICDL1, BIN3, BIRC6, BLMH, BLOC1S6, BMAL1, BMF, BMI1, BMP8B, BMPR2, BPNT2, BPTF, BRD1, BRD3, BRD4, BRWD1, BRWD3, BSDC1, BTBD10, BTBD3, BTBD7, BTG2, BTG3, BTRC, BZW1, BZW2, C1QTNF6, C1orf21, C2CD5, C3orf70, C5orf15, C5orf24, C6orf62, C9orf78, CACFD1, CACNA1I, CACNA2D2, CACNB2, CACNG2, CACUL1, CADM2, CALD1, CALM1, CALU, CAMK1D, CAMK2G, CAMK2N1, CAMKK2, CAMSAP1, CAMTA1, CAP1, CAPN7, CARD11, CARM1, CASKIN1, CASP3, CASZ1, CAV2, CBFA2T3, CBFB, CBLB, CBLN4, CBX4, CBX7, CC2D1B, CCAR1, CCDC117, CCDC28A, CCDC6, CCN1, CCND2, CCNE1, CCNJ, CCNJL, CCNK, CCNT2, CCNYL1, CCR7, CCSER2, CD200R1, CD209, CD28, CD2AP, CD4, CD69, CDC14A, CDC25A, CDC34, CDC42, CDC42BPA, CDC42EP3, CDC42SE2, CDCA4, CDCA7L, CDH13, CDH22, CDIN1, CDK17, CDK19, CDK6, CDKN1B, CDKN1C, CDKN2AIP, CDON, CDR2L, CDV3, CDX2, CDYL, CELF6, CEMIP, CEMIP2, CEP120, CEP164, CEP350, CEP97, CERCAM, CFAP251, CFL2, CGNL1, CHD1, CHD2, CHD4, CHD6, CHD7, CHD9, CHFR, CHM, CHORDC1, CHRD, CHST8, CHSY1, CIB2, CILK1, CLASP1, CLCN5, CLDN1, CLDN11, CLDN12, CLDN2, CLEC3A, CLIP1, CLK2, CLK3, CLP1, CMIP, CMPK1, CMTM4, CNIH1, CNNM2, CNOT2, CNR1, CNTN4, CNTNAP1, CNTNAP2, CNTNAP3, COIL, COL11A1, COL12A1, COL14A1, COL15A1, COL16A1, COL19A1, COL1A1, COL1A2, COL22A1, COL24A1, COL2A1, COL3A1, COL4A1, COL4A2, COL4A3, COL4A4, COL4A5, COL5A1, COL5A2, COL5A3, COL6A3, COL7A1, COL9A1, COLEC12, COMMD2, CORO1C, CORO6, CPA4, CPD, CPEB1, CPEB2, CPEB3, CPEB4, CPM, CPNE2, CPNE8, CPS1, CRAMP1, CREB1, CREBRF, CREBZF, CREG1, CRIM1, CRISPLD1, CRTC3, CRY1, CRY2, CSDE1, CSMD3, CSNK1G1, CTCF, CTDSPL, CTDSPL2, CTNNAL1, CTNNBIP1, CTNND2, CTNS, CTTNBP2NL, CUL3, CX3CL1, CXCL14, CYB5D1, CYP19A1, CYP26B1, CYP46A1, CYP4F22, DAAM1, DAB2IP, DACH1, DACT1, DAG1, DAGLA, DAPK1, DAZAP1, DAZAP2, DBN1, DBT, DCAF12L1, DCAF17, DCAF6, DCAF7, DCBLD2, DCLK1, DCLRE1B, DCP2, DCUN1D1, DCUN1D3, DCX, DDI2, DDX19A, DDX19B, DDX21, DDX3X, DDX3Y, DEF8, DENND10, DENND6A, DERL1, DGKD, DGKH, DHX15, DHX57, DIAPH2, DICER1, DIO1, DIO2, DIP2B, DIXDC1, DKK2, DLG2, DLGAP2, DLL4, DLST, DMD, DMRT3, DMTF1, DMXL1, DMXL2, DNAJB11, DNAJB12, DNAJB9, DNAJC13, DNAJC30, DNM3, DNMT3A, DNMT3B, DOC2A, DOCK10, DOCK3, DOCK4, DOCK7, DOCK9, DOLPP1, DOP1A, DORIP1, DPF2, DPP10, DPP3, DPP4, DPY19L3, DPYSL2, DTX2, DUS2, DUSP10, DUSP16, DUSP2, DUSP4, DUSP5, DUSP9, DYNC1I1, DYNC1LI1, DYNC1LI2, DYNLT3, DYRK1A, DYRK2, DYRK3, DZIP1, E2F5, E2F6, E2F7, EBF3, EDA, EDC3, EDEM1, EDEM3, EED, EFHD2, EFNB2, EGR2, EGR3, EHBP1, EHD1, EHD2, EHD3, EIF3A, EIF3J, EIF4A2, EIF4E2, EIF4G3, EIF5A2, ELAVL2, ELF2, ELL, ELMO1, ELMO2, ELOVL4, ELOVL5, ELP1, EML4, EML5, EMP1, EN1, EN2, ENAH, EOGT, EP300, EPAS1, EPB41L1, EPB41L4B, EPC2, EPG5, EPHA3, EPHA4, EPHA8, EPPIN, ERC2, ERCC6, ERGIC2, ERP44, ESR1, ESRRG, ETF1, ETNK1, ETNK2, ETS1, ETV6, EXOC5, EYA4, EZH1, FAM110B, FAM135A, FAM13B, FAM167A, FAM168B, FAM177A1, FAM241A, FAM3C, FANCI, FASLG, FAT2, FBN1, FBN2, FBXL12, FBXL17, FBXL2, FBXL22, FBXO11, FBXO28, FBXO33, FBXW11, FBXW7, FBXW9, FCHO2, FCHSD1, FERMT2, FGF11, FGF2, FGFR1, FGFR2, FGFR3, FHIP1B, FHIP2A, FHIP2B, FIGN, FKBP1A, FLRT2, FLRT3, FMNL2, FMR1, FNDC3A, FNDC3B, FNIP1, FOS, FOXA1, FOXJ2, FOXK1, FOXN2, FOXP1, FRAS1, FRMD4A, FRMD6, FRY, FSTL1, FUBP1, FUT4, FXR1, FZD4, FZD8, G0S2, G3BP2, GAB1, GAB2, GABBR2, GABRA1, GABRA4, GABRB3, GALE, GALNT1, GALNT10, GALNT13, GALNT15, GALNT2, GALNT3, GAN, GAP43, GAPVD1, GARRE1, GAS7, GATA2, GATA6, GATM, GBP4, GCNT4, GDF6, GDPD1, GDPD5, GGA3, GHITM, GID4, GIPC1, GLCE, GLIS2, GLS, GLUD1, GNAI1, GNAI2, GNAI3, GNAL, GNAO1, GNAZ, GNB1, GNG12, GNG5, GNPNAT1, GNPTAB, GNS, GOLGA1, GOLGA3, GOLGA4, GOLGA7, GOLGA8A, GOLT1B, GPAM, GPATCH8, GPBP1, GPBP1L1, GPD1L, GPD2, GPM6A, GPR137, GPR22, GPR37, GPR85, GPRIN1, GPX7, GRAMD2B, GRB10, GREM1, GRHL2, GRIA2, GRIA3, GRIK2, GRIK3, GRK2, GRM1, GRM4, GRM5, GRSF1, GSE1, GTF2I, GUCY1A2, GYG1, H3-3B, HAND1, HAPLN1, HAPSTR1, HAS3, HBEGF, HBP1, HCN3, HCN4, HDAC4, HDIP1, HECA, HECTD2, HECW1, HECW2, HELZ, HEPACAM, HERPUD2, HEY2, HIC2, HIF3A, HIGD1A, HIPK1, HIPK3, HIVEP1, HIVEP2, HLF, HMCN1, HMGA2, HMGB2, HMGCR, HMGCS1, HMGN3, HNF4G, HNRNPA1, HNRNPA2B1, HNRNPH2, HNRNPUL1, HOOK1, HOXA1, HOXA10, HOXA11, HOXA9, HOXB3, HOXB5, HOXC10, HOXC11, HOXC4, HOXC8, HOXD1, HOXD10, HPCAL4, HS3ST2, HS3ST3B1, HSP90B1, HTR4, HTR7, HYCC2, ICMT, IFI30, IGDCC3, IGDCC4, IGF1, IGF1R, IGF2BP1, IGF2BP2, IGF2BP3, IGF2R, IGSF11, IHH, IKBKE, IKZF1, IKZF2, IL10, IL13, IL17RB, IL1A, IL1RAPL1, ILF3, IMPDH1, INA, INHBB, INO80, INPP5A, INPP5E, INSIG1, INSM1, INSR, INSYN2A, INTS2, INTS6, IPO5, IPO8, IPPK, IQSEC2, IREB2, IRF1, IRF2BPL, IRS2, IRX5, ISL1, ITGA2, ITGA3, ITGA5, ITGA6, ITGAV, ITGB1, ITGB3, ITGB8, ITPK1, ITPKB, ITPR1, ITSN1, JADE2, JAG1, JAK1, JARID2, JAZF1, JOSD1, KANK1, KANK4, KAT2B, KATNBL1, KBTBD2, KBTBD8, KCMF1, KCNA1, KCNA3, KCNA7, KCNB1, KCNC2, KCND2, KCNIP2, KCNIP3, KCNJ2, KCNN4, KCTD17, KCTD21, KCTD5, KCTD9, KDM2A, KDM2B, KDM3A, KDSR, KHDRBS1, KHDRBS2, KIAA0408, KIF16B, KIF1B, KIF21A, KIF26B, KIF3B, KIF5C, KIRREL1, KIT, KLC1, KLF12, KLF13, KLF15, KLF3, KLF4, KLF5, KLF6, KLF9, KLHL14, KLHL2, KLHL21, KLHL24, KLHL25, KLHL42, KLHL5, KMT2A, KMT2E, KMT5A, KMT5B, KMT5C, KPNA1, KPNA3, KPNA4, KPNB1, KRAS, KRT9, KSR2, LAMC1, LARP4, LARP4B, LASP1, LBR, LCLAT1, LCOR, LCORL, LDLRAD4, LEMD3, LEP, LEPROTL1, LGALS3BP, LGI2, LGR4, LHFPL6, LHX6, LIFR, LIMD2, LIMK2, LIN28A, LIN28B, LIN7C, LMAN2L, LMBRD2, LMNB1, LMO1, LMO3, LONRF1, LOXL3, LOXL4, LPAR4, LPCAT1, LPL, LPP, LRATD2, LRBA, LRIG1, LRIG2, LRIG3, LRP12, LRP2, LRP6, LRRC32, LRRC57, LRRC8D, LRRFIP1, LRRK2, LRRN1, LRRN3, LSM11, LTN1, LUC7L3, LUZP1, LYSMD1, LYST, MACIR, MAGI2, MAL2, MAMDC2, MAN2A1, MAP1A, MAP1B, MAP2, MAP2K1, MAP2K4, MAP2K6, MAP3K10, MAP3K3, MAP4K3, MAP4K4, MAP7, MAPK1, MAPK10, MAPK6, MARK1, MASP1, MAT1A, MAT2A, MATR3, MB21D2, MBNL1, MBNL2, MBOAT2, MCL1, MDFI, MDGA1, MDGA2, MEAF6, MECP2, MED12L, MED13L, MED17, MED8, MEF2C, MEF2D, MEGF9, MEIS2, MERTK, METAP1, MEX3B, MEX3C, MFAP2, MFAP3, MFHAS1, MGA, MGAT4A, MGLL, MID1IP1, MIDEAS, MIDN, MIEF1, MIER3, MIGA2, MIP, MIPOL1, MITF, MLF1, MMP14, MMP24, MNT, MOB3C, MOB4, MOBP, MORF4L1, MORF4L2, MOSPD1, MPC1, MPPED2, MRPL19, MSL2, MSTN, MTCL1, MTHFR, MTMR12, MTMR3, MTMR4, MTMR9, MTOR, MTPN, MTURN, MYB, MYBL1, MYBL2, MYC, MYCN, MYH10, MYH3, MYLIP, MYO1B, MYO1F, MYO5A, MYO5C, MYRF, MYRIP, MYT1L, N4BP1, N4BP2L1, NAA15, NAA25, NAA30, NAA40, NAA50, NAALADL2, NAB1, NACC1, NANP, NAP1L5, NAPEPLD, NASP, NAV1, NAV2, NAV3, NBEA, NCAN, NCOA2, NCOA3, NCS1, NDRG4, NDST1, NDST2, NEBL, NECAP1, NECTIN1, NEFL, NEFM, NET1, NEUROD1, NEXMIF, NFAT5, NFATC4, NFIA, NFIB, NID2, NIPA1, NIPBL, NKAIN2, NKRF, NKTR, NLGN1, NLGN3, NLK, NME4, NME6, NMT2, NOVA1, NOX4, NPEPL1, NPEPPS, NPTN, NPTXR, NPY1R, NR2C2, NR3C1, NR3C2, NR4A2, NR4A3, NR6A1, NRARP, NRAS, NREP, NRIP1, NRK, NRN1, NRXN1, NRXN2, NRXN3, NSF, NSMAF, NSMCE2, NSMCE4A, NSMF, NTF3, NUDC, NUFIP2, NUMB, NUP50, NXPE4, NXPH1, NXT2, OBI1, OGT, OLIG3, ONECUT2, OPRM1, OR7D2, OSBP, OSBPL11, OSBPL3, OSBPL7, OSBPL8, OSMR, OTUD4, OTUD7B, OTX2, OXR1, OXSR1, OXTR, PABIR1, PACSIN1, PAFAH1B1, PAG1, PAIP1, PAIP2, PAK1, PALLD, PALM2AKAP2, PALS1, PAM, PAN2, PAN3, PAPOLG, PAPPA, PARG, PATZ1, PAWR, PAXBP1, PBX3, PCDH11X, PCDH17, PCDH8, PCDH9, PCDHA1, PCDHA10, PCDHA11, PCDHA12, PCDHA13, PCDHA2, PCDHA3, PCDHA4, PCDHA5, PCDHA6, PCDHA7, PCDHA8, PCDHA9, PCDHAC1, PCDHAC2, PCGF2, PCGF3, PCGF5, PCMT1, PCMTD1, PCNP, PDCD10, PDGFB, PDGFC, PDGFRA, PDGFRB, PDIA6, PDIK1L, PDK4, PDPR, PDS5A, PDZD2, PELI1, PER1, PER2, PER3, PEX5, PEX5L, PFN2, PGM2L1, PGRMC1, PHAF1, PHETA1, PHF13, PHF19, PHF2, PHF20, PHF20L1, PHF3, PHF6, PHF8, PHLDA1, PHOX2B, PHTF2, PI15, PI4K2A, PI4K2B, PIAS3, PICALM, PID1, PIEZO2, PIGA, PIK3R1, PIK3R3, PIKFYVE, PIP4P2, PISD, PITPNM2, PKD2, PKNOX1, PKNOX2, PKP4, PLA2G15, PLA2G3, PLAG1, PLAGL2, PLCB4, PLCG1, PLCL2, PLCXD3, PLD5, PLEKHA1, PLEKHA3, PLEKHG6, PLEKHH1, PLEKHJ1, PLP1, PLPP1, PLPP6, PLPPR4, PLS1, PLXNA1, PLXNA2, PLXND1, PMEPA1, PMP22, PNKD, PNRC2, POGLUT1, POGLUT2, POGZ, POLR3D, POM121, PPARA, PPARD, PPARGC1A, PPFIA1, PPIC, PPIP5K2, PPM1B, PPM1D, PPM1E, PPME1, PPP1CB, PPP1CC, PPP1R12A, PPP1R12B, PPP1R12C, PPP1R13B, PPP1R15B, PPP1R16B, PPP1R26, PPP1R3D, PPP2CA, PPP2R2A, PPP2R5A, PPP3CA, PPP3R1, PPP4R3B, PPP6C, PRDM2, PRDM4, PRDX6, PRELP, PRICKLE2, PRKAA1, PRKAB2, PRKAR2B, PRKCB, PRKCD, PRKCE, PRKG1, PRLR, PRND, PROSER1, PRPF38B, PRRX1, PRTG, PSME3, PSME4, PTBP1, PTBP3, PTCH1, PTDSS2, PTEN, PTGER4, PTP4A1, PTPN3, PTPN9, PTPRA, PTPRD, PTPRT, PTPRZ1, PUDP, PUM2, PURA, PURB, PXDN, QKI, QSER1, RAB11A, RAB11FIP2, RAB11FIP4, RAB12, RAB15, RAB1A, RAB21, RAB23, RAB2A, RAB2B, RAB30, RAB40C, RAB6A, RAB6B, RAB6C, RAB7A, RAB8A, RAB8B, RABEP1, RABGEF1, RABIF, RAC1, RAD21, RAD23B, RAG1, RALA, RALGAPA1, RALGAPB, RALGPS1, RAN, RANBP10, RANBP2, RAP1B, RAP1GAP, RAP1GDS1, RAP2C, RAPGEF4, RAPGEF5, RAPGEFL1, RARA, RASGEF1B, RASGRP1, RASL10B, RAVER2, RB1, RBBP7, RBM22, RBM24, RBM25, RBM26, RBM38, RBM47, RBM6, RBMS1, RBMS3, RBPMS2, RCBTB1, RCOR1, RDH10, RDX, RECK, RELN, RET, REV3L, RFX6, RFX7, RGMA, RGS16, RGS17, RGS3, RHPN2, RICTOR, RIMBP2, RIMS3, RIMS4, RIN2, RIOK3, RLF, RMND5A, RND1, RND3, RNF103, RNF111, RNF138, RNF139, RNF145, RNF182, RNF185, RNF19A, RNF220, RNF34, RNF38, RNF4, RNF41, RNF44, RNF6, RNF7, RNMT, ROBO1, ROBO2, RORB, RORC, RPL28, RPS6KA3, RPS6KB1, RPUSD2, RPUSD3, RSAD1, RSBN1, RSBN1L, RSPO2, RSPO3, RTF1, RTL3, RTL9, RTN3, RTN4, RUFY3, RUNX1, RYBP, S100PBP, S1PR1, SACS, SALL1, SAMHD1, SASH1, SATB2, SBNO2, SCAF11, SCAMP5, SCD, SCHIP1, SCML1, SCML2, SCN11A, SCN4B, SCN5A, SCOC, SCUBE3, SDC2, SEC24A, SEC24C, SEC61A1, SEL1L, SEMA3A, SEMA3F, SEMA4C, SEMA4G, SEMA6A, SEMA6D, SENP1, SEPHS1, SEPTIN3, SERBP1, SERP1, SERTAD2, SESN1, SESTD1, SETD5, SETDB1, SF1, SFMBT1, SFPQ, SFRP2, SGCD, SGCZ, SGK1, SGK2, SGPP1, SH2B3, SH3BGRL2, SH3BP5L, SH3D19, SH3GL2, SH3KBP1, SH3PXD2A, SHANK2, SHC3, SHC4, SHPRH, SHROOM2, SHTN1, SIAH1, SIK2, SIN3B, SIPA1L2, SIRAL2, SIRT1, SIX2, SKIDA1, SLAMF6, SLBP, SLC10A7, SLC12A2, SLC13A3, SLC16A14, SLC16A7, SLC17A3, SLC17A6, SLC1A2, SLC20A1, SLC24A4, SLC25A18, SLC25A24, SLC25A25, SLC25A27, SLC25A35, SLC25A37, SLC26A9, SLC2A13, SLC2A3, SLC30A4, SLC30A6, SLC31A1, SLC35D2, SLC35G1, SLC38A2, SLC38A9, SLC39A9, SLC44A1, SLC4A1AP, SLC4A4, SLC5A3, SLC6A1, SLC6A16, SLC71A1, SLC71A2, SLC7A11, SLC9A6, SLCO5A1, SLF2, SLITRK1, SLITRK2, SLITRK5, SMAD3, SMAD6, SMAD7, SMARCA5, SMARCAD1, SMARCC1, SMARCD2, SMIM3, SMPD3, SMS, SMTNL2, SMURF1, SNAP23, SNAPC3, SNCAIP, SNED1, SNN, SNTB2, SNX16, SNX24, SNX4, SOBP, SOCS1, SOCS3, SOCS4, SOCS5, SOCS6, SORCS1, SOST, SOWAHA, SOX12, SOX13, SOX4, SOX5, SOX6, SP1, SP8, SPATA2, SPECC1L, SPEN, SPIRE1, SPOCK3, SPRED1, SPRY1, SPRY4, SPRYD4, SPSB4, SPTAN1, SPTLC2, SPTY2D1, SREK1IP1, SRPK2, SRSF6, SRSF7, SS18L1, SSH1, SSH2, SSX2IP, ST18, ST8SIA4, ST8SIA5, STAG2, STAM2, STARD13, STARD8, STAT5B, STC1, STIMATE, STK39, STK4, STK40, STT3A, STX17, STX1A, STX3, STXBP1, STYX, SUCO, SUFU, SUMO2, SUN2, SURF4, SV2A, SVIL, SWT1, SYBU, SYN1, SYNE1, SYNGR1, SYNJ1, SYNPR, SYPL2, SYT1, SYT11, SYT13, SYT7, TAB3, TAC1, TACC1, TAF4, TAF5, TAFA1, TAOK3, TARDBP, TBC1D1, TBC1D13, TBC1D15, TBC1D4, TBL1X, TBL1XR1, TBL2, TBPL1, TBX5, TCAIM, TCERG1, TCF12, TCF7, TCL1A, TDG, TEAD1, TEAD3, TEF, TENT4A, TENT4B, TET1, TFAP2C, TFAP2D, TFEB, TFEC, TFRC, TGFB3, TGFBI, TGFBR1, TGIF1, TGIF2, TGOLN2, THAP10, THAP2, TIMCC, TIMM17B, TIMP3, TIPARP, TLK1, TLL1, TLN2, TLNRD1, TM9SF3, TMC7, TMCC1, TMED5, TMED9, TMEM121B, TMEM127, TMEM132A, TMEM169, TMEM183A, TMEM25, TMEM255A, TMEM263, TMEM43, TMEM65, TMEM94, TMSB4X, TMTC3, TMX1, TNFRSF11B, TNFSF11, TNRC6B, TOB1, TOB2, TOGARAM1, TOM1L1, TOR1AIP1, TOX, TP53I11, TP53INP1, TP53INP2, TPR, TRAF3, TRAK2, TRAPPC10, TRHDE, TRIB1, TRIB2, TRIM14, TRIM2, TRIM25, TRIM37, TRIM63, TRIM67, TRIM71, TRIM9, TRIO, TRPM6, TRPS1, TSC1, TSC22D1, TSC22D2, TSHZ1, TSPAN14, TSPAN3, TSPAN7, TTC7B, TTL, TTLL4, TTYH2, TTYH3, TUBB2A, TUBB2B, TULP4, TUSC2, U2SURP, UBE2B, UBE2H, UBE2J1, UBE2Q1, UBE2W, UBE3C, UBE4B, UBL3, UBP1, UBQLN2, UBQLNL, UBR3, UGGT1, UGT8, UHRF2, ULK2, USP15, USP28, USP32, USP33, USP34, USP38, USP42, USP46, USP6, USP9X, UTRN, VAPB, VASH1, VASH2, VAT1, VCF1, VCPIP1, VEGFA, VEZF1, VGLL3, VGLL4, VOPP1, VPS25, VPS54, VSIR, VSNL1, WAPL, WBP11, WDFY1, WDFY3, WDR26, WDR37, WDR41, WDR47, WDR48, WFIKKN2, WIPI2, WNT1, WNT2B, WNT8B, WRNIP1, WSB1, WSCD1, WWP1, WWP2, XKR6, XKR8, XYLT1, XYLT2, YBX3, YIPF4, YOD1, YPEL2, YPEL5, YTHDC1, YTHDF2, YTHDF3, YWHAB, YWHAG, YY1, ZBTB10, ZBTB11, ZBTB39, ZBTB4, ZBTB40, ZBTB46, ZBTB47, ZBTB5, ZC3H3, ZC3H6, ZCCHC2, ZCCHC3, ZDHHC2, ZDHHC23, ZDHHC5, ZDHHC7, ZDHHC8, ZEB2, ZER1, ZFAND5, ZFAND6, ZFHX3, ZFHX4, ZFP36, ZFP36L1, ZFP91, ZFPM2, ZFX, ZFYVE26, ZHX1, ZIC1, ZIC2, ZIC3, ZKSCAN1, ZMAT2, ZMAT4, ZNF207, ZNF212, ZNF236, ZNF25, ZNF275, ZNF280B, ZNF282, ZNF287, ZNF318, ZNF346, ZNF354A, ZNF362, ZNF385A, ZNF395, ZNF410, ZNF468, ZNF512B, ZNF536, ZNF583, ZNF585A, ZNF615, ZNF644, ZNF654, ZNF655, ZNF710, ZNF711, ZNF740, ZNF800, ZZEF1

Column: 13567_2015_172_MOESM10_ESM.xls-Additional_file_10-Unnamed_7
Genes (1227): ABAT, ABCA1, ABCB7, ABCB9, ABHD3, ABHD6, ABR, ABTB1, ACER2, ACTR8, ACVR1, ADAM19, ADAMTS18, ADAMTS3, ADAMTS4, ADAMTS5, ADAMTS6, ADAMTSL3, ADCY1, ADCY2, ADCY3, ADCY9, ADGRB1, ADGRF5, ADIPOR2, ADM, AEBP2, AFF4, AGFG1, AGL, AGO1, AGO2, AGO4, AHI1, AJAP1, AKAP1, AKAP7, ALPK3, AMER2, AMFR, AMMECR1L, AMOTL2, AMPH, ANK2, ANK3, ANLN, ANPEP, ANTXR2, ANXA2, AP1AR, API5, APPL1, AQP4, ARCN1, ARFIP1, ARHGAP20, ARHGAP21, ARHGEF12, ARHGEF17, ARID1B, ARID2, ARID3B, ARK2C, ARK2N, ARL1, ARL6IP1, ARL8B, ARMC1, ARMC8, ARMCX3, ARPP19, ARRDC3, ARRDC4, ASAP1, ASB13, ASB6, ASB9, ASF1A, ASIC1, ATG14, ATOH8, ATP10D, ATP11A, ATP1B4, ATP2A2, ATP5PB, ATP6AP2, ATP6V1G1, ATP8B1, ATPAF1, ATRX, ATXN1, ATXN3, B4GALT5, BACH1, BACH2, BAK1, BAP1, BAZ2A, BAZ2B, BCAS2, BCAT2, BCL11A, BCL11B, BCL2L11, BCL9, BCLAF3, BDNF, BEND3, BEX4, BIRC6, BLCAP, BLOC1S6, BMI1, BMPR2, BPNT2, BRCA2, BRPF1, BRWD1, BSDC1, BSN, BTAF1, BTBD3, BTF3, BTG2, C11orf24, C17orf58, C1GALT1, C1orf21, C6orf62, C9orf152, CAB39, CABP7, CACNA1C, CACNB1, CADM4, CALM1, CALM3, CAMK2A, CAMK2D, CAMSAP2, CAND1, CASC3, CASK, CBFA2T3, CBL, CBLN4, CBX7, CCDC141, CCDC178, CCDC47, CCKBR, CCM2L, CCNC, CCND2, CCNJ, CCNJL, CD47, CD69, CDCA7L, CDH10, CDH6, CDK17, CDK19, CDK5R1, CDKN1B, CDKN1C, CDR2L, CDV3, CDYL, CEACAM6, CEBPA, CEBPB, CELF1, CELF2, CEMIP, CEP350, CEP41, CEP85, CERS6, CFL2, CGN, CHD7, CHD9, CHMP7, CHP2, CHRAC1, CIC, CITED2, CLCN4, CLEC12B, CLOCK, CNEP1R1, CNN3, CNNM1, CNNM4, CNOT6, CNTFR, CNTN4, COG3, COL12A1, COL1A1, COL1A2, COL24A1, COL2A1, COL3A1, COL4A1, COMMD10, COPS7B, COPS8, CORO1C, CORO2A, CPD, CPEB2, CPEB3, CPEB4, CPM, CPOX, CPSF6, CRB2, CREB1, CREB3L2, CRH, CRY1, CSF1, CSGALNACT1, CSMD3, CSNK1G1, CSNK2A1, CTCF, CTDSPL2, CTNND2, CTSC, CTSS, CUL3, CUL5, CXCL3, CXCL6, CYBB, CYTH3, CYYR1, DAB2IP, DAG1, DAZAP2, DCP2, DCX, DDX1, DDX19A, DDX3X, DENND2B, DENND5A, DENND6A, DICER1, DIPK2A, DIS3L2, DLC1, DLG2, DLGAP2, DMBT1, DMXL1, DNAJB12, DNAJB9, DNAJC30, DNER, DNMT1, DOC2A, DOCK3, DOCK9, DOK4, DPF1, DPF2, DPP10, DPP4, DPY19L3, DPYD, DPYSL3, DRAM2, DSC2, DSCAML1, DUS1L, DUS2, DUSP1, DUSP10, DUSP6, DVL3, DYNC2H1, DYNLL2, DYNLT3, DYRK1A, DYRK1B, DYRK2, E2F3, E2F7, EAF1, EDAR, EDEM1, EFHD2, EFNA1, EFNB3, EGLN1, EGR2, EGR3, EHHADH, EIF1AD, EIF2A, EIF2S1, EIF4EBP1, EIF5A2, EIF5B, ELAVL2, ELF2, ELMOD1, ELOC, ELOVL4, ELOVL6, EML4, EMX2, EN2, ENPEP, ENTPD4, EOGT, EPAS1, EPC2, EPHA7, EPN2, EPS15, EPS8, ERBB3, ERC2, ERG, ERLIN1, ERLIN2, ERRFI1, ESR1, ESRRG, ETS1, ETV6, EVI5, EXOC5, FADS1, FAM110B, FAM133B, FAM135A, FAM13B, FAM204A, FAM234A, FAM78A, FAM8A1, FAR1, FASLG, FASTKD3, FBN1, FBXO11, FBXO33, FBXW4, FBXW7, FCHO2, FGF5, FGF7, FGF9, FGFR3, FHL2, FLOT2, FMR1, FN1, FNBP4, FNDC3B, FOSB, FOXJ3, FOXK2, FOXS1, FREM2, FRY, FSCN1, FUT4, FXR1, FZD10, G3BP2, G6PC2, GAB2, GABPA, GABRB2, GABRR1, GAD1, GADD45A, GALNT14, GALNT7, GAN, GAP43, GARRE1, GAS7, GATA6, GCNT4, GDF11, GDF6, GEM, GGA3, GHITM, GID4, GIT2, GK5, GLI3, GLRX5, GMFB, GOLGA4, GOLGA7, GOLT1B, GPATCH8, GPBP1L1, GPC4, GPM6A, GPR161, GPR180, GPRASP3, GRAMD2B, GRHL1, GRIA3, GTF2E1, GTF2H1, GTPBP10, GTPBP2, GYS1, H2AZ1, HAND1, HAND2, HAPSTR1, HAS3, HCN4, HDAC7, HDAC9, HDHD2, HECTD2, HERC2, HERPUD2, HHIP, HIC2, HINFP, HIPK3, HIVEP1, HIVEP2, HLF, HMBOX1, HMGA2, HMGB3, HNRNPC, HNRNPH3, HNRNPK, HOMEZ, HOXA1, HOXA5, HOXA7, HOXA9, HOXB3, HOXB6, HOXB7, HOXB8, HOXC6, HOXC8, HOXD8, HS3ST2, HS3ST3B1, HSP90B1, HSPA9, HSPB8, HYCC2, ICMT, IER3IP1, IGDCC4, IGF1, IGF2BP3, IGFBP5, IKBKB, IKZF2, IKZF4, IL11, IL16, ING5, INHBB, INO80, INPP4A, INSIG1, INSM1, INTS8, IQGAP1, IQSEC2, IRF4, ITGA11, ITGA5, ITGA9, ITGAV, ITGAX, ITGB3, ITGB8, ITPK1, ITPKB, ITPR1, ITPRID2, ITSN2, JADE2, JAG1, JAZF1, JOSD1, JPH3, KANK1, KAT2B, KAT6A, KATNBL1, KBTBD8, KCNK10, KCNS3, KCNT2, KCTD15, KIAA0232, KIAA0319, KIF1B, KIF5B, KLC2, KLF13, KLF2, KLF4, KLF9, KLHL14, KLHL28, KLHL42, KLRD1, KMT5A, KMT5B, KSR2, LACTB, LAMC1, LARP4, LARP4B, LATS2, LBH, LBR, LCOR, LCORL, LDLR, LEPR, LFNG, LGR4, LHFPL2, LHFPL6, LIFR, LIMD2, LIN28A, LIN28B, LIN54, LITAF, LMBR1L, LMO7, LMTK2, LNPEP, LOXL1, LPAR1, LRCH2, LRIG1, LRP1B, LRP4, LRP8, LRRC14, LRRC41, LRRC55, LRRC8E, LSM12, LSM14A, LTN1, LUC7L, LURAP1L, LUZP1, M6PR, MACIR, MADD, MAFB, MAGT1, MAMDC2, MAN1B1, MAN1C1, MAN2A1, MANEA, MAP2, MAP2K4, MAP2K6, MAP2K7, MAP3K10, MAP3K11, MAP3K20, MAP3K3, MAP3K5, MAP3K9, MAP4K3, MAP4K4, MAP6, MARCHF2, MARCKS, MARK1, MAT2A, MATR3, MAX, MBNL1, MCL1, MCOLN3, MDGA2, MECP2, MED12L, MED13, MED15, MEF2D, MEOX2, MEX3C, MFAP5, MFHAS1, MFN1, MGAT4A, MIA3, MIEF1, MIER1, MIER3, MINDY2, MITF, MKNK2, MLEC, MLF2, MLLT10, MMD, MMP15, MMS22L, MNT, MOAP1, MOB1B, MORC3, MORF4L2, MOSPD1, MPPED2, MPRIP, MPZL1, MREG, MRPS6, MSI1, MSL2, MTF1, MTFR1, MTMR3, MTMR4, MTOR, MTSS1, MTUS1, MXD3, MXD4, MYCBP2, MYEF2, MYLIP, MYO18A, MYO1B, MYO5A, MYT1, NAA15, NAIF1, NAP1L5, NAV3, NCAM2, NCAN, NCOA1, NCOA2, NCOR2, NCS1, NDST1, NDUFA5, NECAP1, NEFH, NEFM, NFAT5, NFIA, NFIB, NFIX, NGEF, NHS, NIN, NIPA1, NKX2-3, NLK, NME4, NOCT, NOG, NOMO1, NOMO3, NOVA1, NOX4, NPEPL1, NPTN, NPTX1, NR2C2, NR2C2AP, NR3C1, NR4A2, NR4A3, NR5A2, NRARP, NRAS, NRCAM, NRK, NRP1, NRXN1, NSD2, NSMAF, NSMF, NTF3, NUDT4, NUFIP2, NUP153, NUP210, NXPE3, NXPH1, NYAP1, OAZ2, OLFML2A, OPA1, OSBPL11, OSBPL9, OSMR, OSTM1, OTUD4, OTX1, OTX2, OXSR1, PAFAH1B1, PAG1, PAK1IP1, PAK5, PALS1, PAN2, PAPOLA, PAPSS1, PARD6B, PARP11, PARP14, PAX3, PBX3, PBXIP1, PCDH11X, PCDH11Y, PCDH9, PCDHB5, PCGF6, PCMT1, PCMTD1, PCNP, PCSK2, PCSK7, PCTP, PDE10A, PDE5A, PDGFRA, PDIA3, PDIK1L, PDK4, PDLIM5, PDS5B, PDZD2, PDZD4, PENK, PEX12, PGM2L1, PHACTR3, PHC2, PHETA2, PHF20, PHF3, PHF6, PHLPP2, PHTF2, PIK3R3, PIKFYVE, PITX2, PLAA, PLCB2, PLEKHA1, PLEKHA6, PLK2, PLPP3, PLPP6, PLS3, PLXNA1, PNPLA6, PODXL, POLH, POLK, POMT2, POPDC1, PPARGC1A, PPAT, PPCS, PPM1B, PPM1E, PPM1F, PPM1L, PPME1, PPP1CB, PPP1CC, PPP1R12A, PPP1R12B, PPP1R12C, PPP1R15B, PPP1R16B, PPP2R2C, PPP2R5C, PPP2R5E, PPP3CA, PPP4R3A, PPP6R2, PPP6R3, PPTC7, PRDM1, PRDM13, PRDM16, PRICKLE2, PRKAA1, PRKACB, PRKAR2B, PRKCE, PRKRA, PRPF38B, PSIP1, PTBP2, PTBP3, PTEN, PTGER4, PTGR3, PTHLH, PTPN18, PTPRD, PTPRO, PTPRZ1, PUM2, PURB, PWWP3B, QKI, QRICH1, R3HDM1, RAB11FIP2, RAB14, RAB21, RAB23, RAB34, RAB35, RAB3D, RAB6B, RABIF, RABL6, RAC1, RAD21, RALBP1, RALYL, RANBP10, RANBP17, RANBP2, RANBP9, RAP1B, RAP2C, RAPGEF5, RAPGEFL1, RAVER2, RBM24, RBM26, RBM38, RBM47, RBM7, RBPMS2, RCC2, RCHY1, RCVRN, RDH10, REEP1, RELCH, REV3L, RFXANK, RGS13, RGS3, RGS4, RHNO1, RHO, RHOA, RHOQ, RICTOR, RIMS1, RIOK3, RIT1, RLIM, RMND5A, RND3, RNF11, RNF121, RNF141, RNF144B, RNF19A, RNF217, RNF38, RNF4, RNF44, RNGTT, ROBO1, ROBO2, RPS6KA5, RPS6KB1, RRAGB, RSBN1, RSPO2, RTF1, RTKN2, RTL6, RTN4IP1, RYBP, S100A7A, S100PBP, S1PR1, SAMD10, SARM1, SCAF11, SCAF8, SCAMP1, SCD, SCHIP1, SCN3B, SCNN1A, SDC2, SDCBP, SEC11A, SEC14L2, SEC23A, SELENOT, SEMA3F, SEMA4B, SEMA4C, SEMA4D, SEMA6D, SENP6, SERINC1, SERTAD2, SESN1, SESN3, SESTD1, SFRP1, SGIP1, SGPL1, SGPP1, SH3BP4, SH3BP5L, SH3GL2, SH3PXD2A, SH3TC2, SHCBP1, SHROOM3, SIAH1, SIAH2, SIRAL1, SIRAL2, SKIDA1, SKP1, SLC12A5, SLC14A1, SLC16A1, SLC16A12, SLC17A6, SLC1A2, SLC1A3, SLC24A3, SLC25A20, SLC25A44, SLC2A1, SLC31A1, SLC32A1, SLC35A4, SLC35A5, SLC35F4, SLC37A1, SLC38A2, SLC38A9, SLC39A9, SLC44A1, SLC4A10, SLC4A4, SLC68A1, SLC6A1, SLC6A6, SLC7A1, SLC7A2, SLC9A6, SLCO3A1, SLF2, SLITRK1, SLITRK6, SLMAP, SLX4, SMAD6, SMAD7, SMARCA5, SMARCAD1, SMARCC1, SMARCD1, SMG1, SMG8, SMIM14, SMURF2, SNAI1, SNAP25, SNN, SNPH, SNX16, SNX2, SNX27, SOBP, SOCS4, SOCS5, SOCS6, SON, SORCS1, SORCS2, SOX12, SOX2, SOX4, SP1, SPAG17, SPIRE1, SPRYD4, SPTLC3, SPTSSB, SRPRA, SRR, SRSF1, SRSF11, SSH2, SSR1, SSTR3, SSX2IP, ST8SIA3, ST8SIA4, STARD13, STAT3, STC1, STK39, STRADB, STX3, STX7, SULF1, SUPT3H, SUV39H1, SYDE1, SYN2, SYNDIG1, SYNJ1, SYS1, SYT1, SYT9, SYVN1, SZRD1, TACC2, TAF4, TAF5, TAFA1, TBC1D1, TBK1, TBL1XR1, TBX4, TCF21, TDG, TEAD1, TEF, TENT2, TENT4A, TENT4B, TERF1, TESK2, TFAP2B, TGFA, TGIF1, TGIF2, TGOLN2, THAP1, THAP2, THRB, TLCD4, TLK1, TLN2, TMCC1, TMED7, TMEM132D, TMEM168, TMEM184B, TMEM260, TMEM263, TMEM266, TMEM63B, TMEM87A, TMEM9B, TNFAIP3, TNFSF4, TNRC6A, TNRC6B, TOB1, TOB2, TOMM22, TOR2A, TP53INP1, TRAF3, TRAK2, TRAM1, TRAM1L1, TRAM2, TRAPPC14, TRAPPC6B, TRDMT1, TRERF1, TRIB2, TRIM2, TRIO, TRMT13, TRMT9B, TRPS1, TSC1, TSC22D1, TSC22D2, TSEN54, TSN, TSPAN12, TSPAN2, TSPAN7, TSPOAP1, TSSK2, TTF2, TTK, TTYH2, TUBB2A, TULP4, TXNDC15, TXNIP, TXNL1, UBA6, UBE2B, UBE2D1, UBE2I, UBE2K, UBE2L3, UBE2R2, UBE2V2, UBE2W, UBE2Z, UBN1, UBQLN1, UBR5, UGP2, UHRF2, UNK, USP12, USP15, USP25, USP28, USP31, USP32, USP33, USP37, USP45, USP47, USP48, USP9X, UVRAG, VAX1, VCF1, VCPIP1, VPS26B, VPS4B, VPS54, VSNL1, WAPL, WARS1, WDFY3, WDR20, WDR37, WIPF2, WNT1, WNT10B, WNT7A, WRNIP1, WTAP, WWC3, WWP2, XKR6, XKR8, XPO4, XYLT2, YES1, YIPF4, YPEL3, YWHAB, ZBTB10, ZBTB18, ZBTB21, ZBTB47, ZBTB7A, ZC3H15, ZC3H6, ZCCHC2, ZCCHC24, ZCCHC3, ZDHHC17, ZDHHC21, ZEB1, ZEB2, ZFAND6, ZFC3H1, ZFPM2, ZMYND11, ZNF287, ZNF385B, ZNF420, ZNF512, ZNF512B, ZNF532, ZNF569, ZNF608, ZNF626, ZNF655, ZNF691, ZNF76, ZNF800, ZNF804A, ZSCAN29, ZZEF1
